Gene lists read by software from the paper's tables and supplementary files (Rummagene). Names were converted to human gene symbols, whatever the organism studied; row order is not kept.

Genes (7): DESI1 DESI2 SENP3 SENP5 SENP6 SENP7 USPL1
Column: v1.xml-Table_1-Species

Paper: PMC3668692
